Source: Rummagene, which extracts columns of genes from supplementary tables. Genes are given as human symbols even where the study used another organism, and not in the table's order.

Genes (10): ATP5PF, F10, F11, F12, F2, F3, F5, F7, F8, F9
Column: 41598_2025_Article_95984.nxml-Table_3-Identity_of_factors

Paper: PMC11993604
